Paper: PMC12751190
Source: Rummagene, which extracts columns of genes from supplementary tables. Genes are given as human symbols even where the study used another organism, and not in the table's order.

Column: 12916_2025_Article_4520.nxml-Table_2-Cluster
Genes (8): C6, C9, C12orf57, C5, C7, C4A, C2, C3
